Paper: PMC11985203
Source: Rummagene, which extracts columns of genes from supplementary tables. Genes are given as human symbols even where the study used another organism, and not in the table's order.

Column: tcr-14-03-1675-supplementary.pdf-1-Gene_name
Genes (28): CAPN8 ANKRD30A VAV3 FOXA1 CA12 GALNT6 TFAP2B SHISA2 SRARP DUSP4 DEGS2 HOXC13 GATA3 SERHL2 CXCL13 SERPINA3 CREB3L4 IRX2 RAB26 TFAP2A SCGB1D2 AZGP1 SLITRK6 ARFGEF3 FBP1 LRP2 IRX3 PKIB

Column: tcr-14-03-1675-supplementary.pdf-2-Gene_name
Genes (28): PSCA KIF12 RTN4RL1 TTC39A RGL2 ALDH3B2 ATP6V0E2 STC2 S100A14 PREX1 CRACR2B TMEM63C CCND1 ADGRB2 BSPRY SPDEF ABCA3 FXYD3 MYB COL10A1 CISH FAM110A TTC36 DCD NBPF4 ASTN2 MS4A7 SIX1

Column: tcr-14-03-1675-supplementary.pdf-3-Gene_name
Genes (25): WIF1 EME2 METRN CRIP1 FGD3 CACNA1D CRABP2 CHAD CLMN MS4A14 CERS4 SOWAHA SYCP2 SOX9 LDLRAD3 POTEM SLC26A3 TENT5B ABCA12 SLC27A2 C6orf141 TRIM3 KMO SMIM22 PLPP2

Column: tcr-14-03-1675-supplementary.pdf-4-Gene_name
Genes (28): PGLYRP2 ANTKMT KCNS3 MSX2 ALOX15B GAMT HES4 DLX2 ACTR3C ST6GALNAC2 MXRA8 ECEL1 TMC5 DACH1 FBXL16 PAQR6 RND1 PIK3R3 TIGAR SRGN ENG LMOD1 TRIM59 PLEKHS1 GNMT HPX H2AC19 DPP7

Column: tcr-14-03-1675-supplementary.pdf-5-Gene_name
Genes (26): AIFM1 VSIG4 CAPN5 CST1 LGALS9 COL13A1 MND1 ADA ST3GAL6 HLA-DRA HMGB3 SLC2A1 TNNC1 RACGAP1 COL18A1 ISG15 RDH10 DUSP6 CD163 CENPK FCHO1 SYT11 CD14 CTHRC1 OLFML2B APBA2

Column: tcr-14-03-1675-supplementary.pdf-6-Gene_name
Genes (23): KPNA2 BIRC3 PAX6 FAM3B SLC2A3 GUCY1B1 C20orf204 LARGE2 WARS1 PSRC1 DSC2 APOA1 PLPP4 RIPK4 FOXA2 PDIA4 NCAPH TOX2 FUOM CENPE OSMR MXRA5 GRB7

Column: tcr-14-03-1675-supplementary.pdf-7-Gene_name
Genes (30): ASF1B ANKRD65 ICAM1 PKM CPAMD8 PDE9A F2RL1 E2F3 MCM10 CXCL17 SPC25 LAPTM5 CCL28 MAD2L1 ATP6V1B1 ARPC1B OIP5 CDK1 IL2RG CXCL3 CCL5 TNFRSF12A DNMT3B GLIPR2 CTSS AURKA RUNX3 DPEP3 SFTA2 FADS3

Column: tcr-14-03-1675-supplementary.pdf-8-Gene_name
Genes (29): ADGRG1 LYZ SHMT2 GINS1 CHEK1 CCNB1 TNFRSF11B PPARGC1B GAS2L3 MYCL GPX3 QPCT CTPS1 MTFP1 ARHGAP26 PGBD5 ERP27 PIMREG TES L1CAM RASGEF1A STIL LRRC8D CHST6 C2 CCL8 RPL39L MAGEA11 AIF1L

Column: tcr-14-03-1675-supplementary.pdf-9-Gene_name
Genes (30): KRT14 TNNT1 PLAG1 SLCO3A1 RYR1 PLAUR CXADR GPRC5B CXCR4 TOP2A CHCHD10 PTGDS IRF1 SLC39A4 NFE2L3 NUSAP1 BIRC5 PLEKHF1 KRTCAP3 NABP1 AQP9 FJX1 CYBA SLC7A11 POLQ CDR2L ESPL1 BORA LAMA5 FOLR3

Column: tcr-14-03-1675-supplementary.pdf-10-Gene_name
Genes (29): TEAD4 HMMR IL18 BACE2 DEPDC1B SHCBP1 KRT23 CYP2S1 DDIAS HMGA1 LIPG CHD7 IL15 VANGL2 SYK SFRP2 AQP5 TMTC1 KIF18A DCDC2 HLA-DMB AADAC CFB EZH2 ETV4 CTSC ZDHHC23 ADAMDEC1 PTP4A3

Column: tcr-14-03-1675-supplementary.pdf-11-Gene_name
Genes (29): CDCA8 CDKN3 MX2 SPAG4 CDKN2A XDH WDR91 NUF2 TNFAIP6 SPP1 TRIM29 TNFAIP2 CBS GRAMD2A CXCL11 SLC1A3 CXCL9 PRC1 PANK1 PCDH19 RAD51AP1 NCAPG ERFE WNT7A SLC28A3 KIF18B SCGB1D1 CDCA3 MMP1

Column: tcr-14-03-1675-supplementary.pdf-12-Gene_name
Genes (34): UPK1B CCNA2 SLC43A3 MET SULT1C2 LIF BCL2A1 HLA-DMA PBK SEL1L3 IL1RAP KIF14 MUC20 XPR1 CDH6 IL1R2 KIF4A KIF15 WDR72 IL32 TSPAN12 GABRP LOC100129098 GALNT14 DEPDC1 XK TACC3 PNP LGR6 CXCL16 E2F8 IGF2BP3 RRM2 QPRT

Column: tcr-14-03-1675-supplementary.pdf-13-Gene_name
Genes (34): GPT2 SCGB2A1 PRKCQ DNAJB13 TNFRSF21 PTH2R CLIC5 PLTP COL23A1 IGF2BP2 MPPED2 PSMB9 KIF20A ANXA3 LRP8 FOXJ1 PALM3 HTR3A KIF2C PRSS2 C12orf56 SLFN13 NDC80 CLDN6 EVA1A VCAN XKR4 PROM1 UBE2C FGF18 HJURP S100A8 B3GNT3 MKI67

Column: tcr-14-03-1675-supplementary.pdf-14-Gene_name
Genes (25): GLDC SLC45A4 S100A1 CLDN16 TPX2 CHODL FOXM1 SACK1D TRIP13 DLGAP5 CDCA7 KLK10 MPZL2 ITM2C NTS MMP9 GJB1 BUB1B CLDN1 PNOC PTTG1 RNF183 CXCL1 PLAU CTCFL

Column: tcr-14-03-1675-supplementary.pdf-15-Gene_name
Genes (26): RBM38 MFAP5 BLACAT1 CXCL10 C19orf33 GPM6B NPR1 AOC1 GJB2 UGT8 KLK11 NPTX2 TP53I3 BBOX1 TMT1B CTSV PTX3 TTK LAMC2 LY75 CEP55 LZTS3 GSTP1 PPP1R14C CDC20 CMTM7

Column: tcr-14-03-1675-supplementary.pdf-16-Gene_name
Genes (28): LGR5 PI3 GALNT12 LRRTM1 SPON1 WFDC2 LAMP3 FAM107A ASS1 ZBED2 DOK5 CCNA1 PRSS21 BCL11A OGDHL TMEM139 ADGRG2 LEMD1 KCTD14 KLF5 CXCL8 C3 SLC34A2 FZD10 FAM171A1 IL4I1 LAMB3 OSBPL3

Column: tcr-14-03-1675-supplementary.pdf-17-Gene_name
Genes (30): PTGS1 TMPRSS4 IFI27 DEFB1 EGFL6 NMU SST LCN2 CLDN10 DAPL1 MEIS1 KLK7 LPAR3 PSAT1 KLK6 SGPP2 PRIMA1 ASRGL1 KLK8 PAX8 ST6GALNAC1 CHI3L1 MMP7 LYPD1 FOXQ1 MAL INAVA S100A4 S100A2 PRAME

Column: tcr-14-03-1675-supplementary.pdf-18-Gene_name
Genes (5): SLPI SOX17 FOLR1 MUC16 CP

Column: tcr-14-03-1675-supplementary.pdf-19-Mapped_genes
Genes (9): CWC15 KIRREL3 MAP3K7 PGS1 CFAP54 GPC5 XKR4 ART3 DMGDH
